Paper: PMC8828946
Gene lists read by software from the paper's tables and supplementary files (Rummagene). Names were converted to human gene symbols, whatever the organism studied; row order is not kept.

Column: DataSheet_1.docx-0-mRNA
Caption: no significant correlation between SERPINE1 expression and copy number in the STAD samples ( **Supplementary Figure S1**)  The mutation status of SERPINE1 in STAD. (A) The distribution of SERPINE1 genomic alterations in the TCGA-STAD dataset is shown on the cBioPortal OncoPrint plot. (B) The correlation analysis between SERPINE1 copy number and mRNA expression showed in the box-point plot. (C) The correlation analysis between SERPINE1 copy number and mRNA expression showed in the correlation plot  Click here for additional data file
Genes (36): ADAM12, ADAMTS18, ALPI, ATAD2, BAMBI, CADM2, CENPF, COL10A1, COL1A1, COL3A1, EPGN, EPHA7, ESRRG, FOXE1, GRIK3, HAND2, HMGA2, HOXA9, HOXC8, IGF2BP1, KCNB1, KCNMB1, LY6H, MEST, MET, NRXN1, OPCML, PLA2G4D, PLP1, SERPINE1, SHISA9, SLC5A7, STRIP2, SYNM, SYNPO2L, ZIC5
